Paper: PMC13815999
Gene lists read by software from the paper's tables and supplementary files (Rummagene). Names were converted to human gene symbols, whatever the organism studied; row order is not kept.

Column: v1.xml-Table_1-Gene
Genes (13): CCL4 CCL20 CXCL10 NFKBIA IFNA1 TRAF6 TRAF3 IL1A CXCL8 CXCR2 CCR1 CXCL2 TRAF3IP2
